Gene lists read by software from the paper's tables and supplementary files (Rummagene). Names were converted to human gene symbols, whatever the organism studied; row order is not kept.

Genes (1663): A2M, AAK1, ABCC4, ABHD12, ABHD18, ABHD3, ABI1, ABL1, ABL2, ABR, ACACA, ACAP2, ACBD6, ACER3, ACIN1, ACSL1, ACSL4, ACTB, ACTG1, ACTR2, ACTR3, ACYP2, ADAM10, ADAM17, ADAM28, ADAM9, ADAP2, ADAR, ADCY7, ADD1, ADGRB3, ADGRG1, ADK, ADNP, AEBP2, AFF1, AFF4, AFG2A, AFTPH, AGFG1, AGO3, AGO4, AGTPBP1, AHCYL2, AIG1, AKAP10, AKAP13, AKAP9, AKNA, AKT3, ALCAM, ALDOA, ALG13, ALOX5, ALPK1, AMBRA1, AMD1, ANAPC16, ANK2, ANKIB1, ANKRD10, ANKRD11, ANKRD12, ANKRD17, ANKRD44, ANKS1A, ANOS1, ANP32A, AOAH, AP1B1, AP2A2, AP2B1, AP3B1, APBA1, APBB1IP, APLP2, APMAP, APOC1, APOE, APOO, APPBP2, APPL2, ARAP1, ARAP2, ARB2A, ARFGEF1, ARGLU1, ARHGAP12, ARHGAP15, ARHGAP21, ARHGAP22, ARHGAP24, ARHGAP25, ARHGAP26, ARHGAP31, ARHGAP6, ARHGDIB, ARHGEF6, ARHGEF7, ARID1A, ARID1B, ARID2, ARID3A, ARID4A, ARID4B, ARIH1, ARL15, ARL5A, ARMC9, ARMH3, ARPC1B, ARPC2, ARPC3, ARRB1, ARRB2, ARSB, ASAH1, ASAP1, ASCC1, ASCC3, ASH1L, ASXL1, ASXL2, ATAD2B, ATF6, ATF7IP, ATF7IP2, ATG16L2, ATG4C, ATG7, ATM, ATP11A, ATP11B, ATP1B3, ATP2A2, ATP2B1, ATP2B4, ATP2C1, ATP6V0A1, ATP6V0B, ATP6V0E1, ATP8B4, ATP9B, ATR, ATRN, ATRX, ATXN1, ATXN10, ATXN2, ATXN7, ATXN7L1, AUTS2, AVL9, AXL, B2M, B3GNT5, B4GALT1, BABAM2, BACH1, BAZ1A, BAZ2B, BBX, BCAS3, BCAT1, BCL2, BCLAF1, BHLHE41, BICD1, BICRAL, BIN1, BIN2, BIRC6, BLNK, BLTP1, BMP2K, BMPR1A, BMPR2, BNC2, BNIP3L, BOD1L1, BPTF, BRAF, BRD10, BRD4, BRWD1, BTAF1, BTBD7, BTBD9, BTG1, C1QA, C1QB, C1QC, C2CD5, C3, C6orf62, CAB39, CACNA1A, CACNA1D, CACNB4, CACUL1, CALM1, CAMK1D, CAMK2D, CAMKMT, CAMTA1, CAP1, CAPZA1, CAPZA2, CAPZB, CARD11, CARD8, CARMIL1, CASK, CAST, CBFA2T2, CBL, CBLB, CBR4, CCAR1, CCDC88A, CCDC91, CCM2, CCND3, CCNI, CCNL1, CCNY, CCSER2, CD14, CD163L1, CD2AP, CD4, CD53, CD74, CD81, CD84, CD86, CDC27, CDC42SE2, CDK13, CDK19, CDK6, CDKAL1, CDYL, CEBPB, CELF1, CELF2, CEMIP2, CENPP, CEP170, CEP350, CEP85L, CERS6, CERT1, CFL1, CFLAR, CHCHD3, CHD1, CHD2, CHD6, CHD7, CHD9, CHKA, CHN1, CHN2, CHPT1, CHST11, CHST15, CHSY3, CIRBP, CLASP1, CLASP2, CLEC16A, CLEC2D, CLEC7A, CLIP2, CLOCK, CLTC, CMIP, CMKLR1, CMSS1, CMTM6, CMTM7, CNOT2, CNOT4, CNPY3, CNTNAP2, CNTRL, COA1, COG5, COLGALT1, COMMD1, COMMD10, COP1, COPA, CORO1A, CORO1C, COTL1, COX4I1, CPEB3, CPEB4, CPED1, CPM, CPQ, CPSF6, CPVL, CRADD, CREB1, CREBBP, CRLF3, CSF1R, CSF2RA, CSF3R, CSGALNACT1, CSNK1A1, CSNK1E, CST3, CTBP2, CTDSPL2, CTNNA1, CTNNB1, CTSB, CTSC, CTSS, CTSZ, CTTNBP2, CTTNBP2NL, CUL1, CUL3, CUX1, CWF19L2, CX3CR1, CYBA, CYFIP1, CYRIA, CYRIB, CYTH1, CYTH3, CYTH4, DAP3, DARS1, DCAF6, DCAF7, DCTN4, DDIT4, DDX17, DDX46, DDX5, DDX6, DENND1A, DENND3, DENND4A, DENND4C, DENND5A, DHRSX, DIAPH2, DIP2A, DIP2B, DISC1, DLG1, DLG2, DMXL1, DNAAF9, DNAJB14, DNAJB6, DNAJC1, DNAJC13, DNAJC5, DNM2, DNMT3A, DOCK10, DOCK11, DOCK2, DOCK4, DOCK5, DOCK8, DPYD, DPYSL2, DSCAM, DST, DTNA, DTNB, DTNBP1, DUSP1, DYM, DYNC1H1, DYRK1A, E2F3, EDA, EEA1, EEF1A1, EEF1D, EEIG2, EHBP1, EHMT1, EIF1, EIF3A, EIF4A2, EIF4G3, EIF5, EIF5B, ELAVL1, ELF1, ELF2, ELL2, ELMO1, ELP4, EMB, EML4, ENOX2, ENTPD1, EP300, EPB41, EPB41L2, EPB41L3, EPC1, EPS15, EPS8, EPSTI1, ERBIN, ERC1, ERC2, ERGIC1, ERICH1, ERP44, ESF1, ETNK1, ETS2, ETV5, ETV6, EVI5, EVL, EXOC2, EXOC4, EXOC6, EXOC6B, EXT1, EYA3, FAF1, FAM120A, FAM120B, FAM135A, FAM13A, FAM13B, FAM149A, FAM168A, FAM177B, FAM193A, FAR1, FAR2, FARS2, FAU, FBXL17, FBXL20, FBXO11, FBXW11, FBXW7, FCER1G, FCGBP, FCGR1A, FCGR2A, FCGR3A, FCHO2, FCHSD2, FER, FEZ2, FGD2, FGD4, FHIT, FKBP5, FLI1, FLOT1, FMN1, FMNL1, FMNL2, FMNL3, FNBP1, FNBP1L, FNBP4, FNDC3A, FNDC3B, FNIP2, FOS, FOXJ3, FOXN3, FOXO3, FOXP1, FOXP2, FRMD4A, FRMD4B, FRYL, FSCN1, FTH1, FTL, FTO, FUBP1, FUS, FYB1, FYN, FYRD1, GAB1, GAB2, GAK, GALNT1, GALNT10, GALNT2, GAPDH, GAPVD1, GAREM1, GARNL3, GAS7, GATAD2A, GATAD2B, GBF1, GCC2, GCNT2, GDI2, GGA2, GGNBP2, GIGYF2, GIT2, GLCCI1, GLDN, GLG1, GLS, GMDS, GNAI2, GNAQ, GNAS, GNB1, GNB4, GNG2, GNG7, GNPTAB, GOLGA4, GOLGB1, GOLM2, GON4L, GPATCH2L, GPATCH8, GPBP1, GPBP1L1, GPCPD1, GPD2, GPHN, GPR155, GPR34, GPRIN3, GPX1, GRAMD1A, GRAMD1B, GRB2, GRID2, GRK3, GRK5, GSAP, GSK3B, GSN, GTF2F2, GTF2I, GYPC, H2AC6, H2BC18, H3-3B, HAVCR2, HCK, HCLS1, HDAC4, HDAC8, HDAC9, HEATR5B, HECTD1, HECTD2, HECTD4, HELZ, HERC1, HERC2, HERC3, HERC4, HERPUD1, HIBCH, HIF1A, HIPK2, HIPK3, HIVEP3, HK1, HLA-A, HLA-B, HLA-C, HLA-DPA1, HLA-DPB1, HLA-DRA, HLA-DRB1, HLA-E, HM13, HMBOX1, HMGB1, HMGN3, HNRNPA2B1, HNRNPA3, HNRNPC, HNRNPDL, HNRNPH1, HNRNPL, HNRNPM, HP1BP3, HPGDS, HS3ST4, HSP90AA1, HSP90AB1, HSP90B1, HSPA1A, HSPA1B, HSPB1, HTRA1, HTT, HUWE1, IBTK, ID2, IFI16, IFNAR2, IFNGR1, IFNGR2, IGSF21, IKBKB, IKZF1, IL10RA, IL13RA1, IL17RA, IL18, IL4R, IL6ST, IMMP2L, INPP4A, INPP5D, INTS10, INTS6, INVS, IQCB1, IQGAP2, IRAG2, IRAK3, IREB2, IRF8, IRS2, ITCH, ITFG1, ITGA9, ITGAM, ITGAV, ITGAX, ITGB2, ITGB5, ITM2B, ITPR1, ITPR2, ITSN2, JAK1, JAK2, JARID2, JAZF1, JMJD1C, KANSL1, KANSL1L, KAT2B, KAT6A, KAT6B, KATNBL1, KCMF1, KCNIP1, KCNIP4, KCNK13, KCNMA1, KCNQ1, KCNQ3, KCTD12, KCTD7, KDM2A, KDM2B, KDM3B, KDM5A, KDM6A, KHDRBS1, KHDRBS3, KIAA0232, KIAA0319L, KIAA1328, KIDINS220, KIF13B, KIF16B, KIF2A, KLF12, KLF6, KLHL2, KLHL5, KMT2C, KMT2E, KPNA3, KPNA6, KPNB1, KRCC1, KTN1, KYNU, L3MBTL4, LAIR1, LAPTM5, LARGE1, LARP4B, LARP7, LAT2, LCOR, LCORL, LCP1, LCP2, LDLRAD4, LGALS9, LHFPL2, LILRB1, LIMK2, LIMS1, LINGO1, LMBRD1, LONP2, LPAR6, LPCAT2, LPIN2, LPP, LRBA, LRCH1, LRCH3, LRMDA, LRP1, LRP4, LRRFIP1, LRRK1, LRRK2, LSM14A, LST1, LUC7L3, LUZP1, LY86, LYN, LYST, MACF1, MACROD2, MACROH2A1, MAF, MAGI1, MAMDC2, MAML2, MAML3, MAN1A1, MAN2A1, MANBA, MAP2K1, MAP2K4, MAP2K5, MAP3K1, MAP3K2, MAP3K3, MAP3K5, MAP3K8, MAP4, MAP4K3, MAP4K4, MAP4K5, MAPK1, MAPK14, MAPK8, MAPK8IP3, MAPKAP1, MAPRE2, MARCHF1, MARCHF3, MARCHF6, MARCHF7, MARCKS, MARK3, MAT2A, MAX, MBD5, MBNL1, MBNL2, MBP, MBTD1, MCF2L, MCF2L2, MCPH1, MDM4, ME2, MECP2, MED13, MED13L, MEF2A, MEF2C, MERTK, METTL9, MFSD11, MGAT1, MGAT4A, MGAT5, MGST2, MIB1, MICU1, MIS18BP1, MITF, MKLN1, MKNK1, MLLT10, MLLT6, MLXIP, MLXIPL, MOB1B, MON2, MORC3, MPHOSPH8, MPZL1, MRC1, MRTFA, MS4A6A, MSI2, MSN, MSR1, MSRA, MTDH, MTHFD1L, MTMR3, MTSS1, MTUS1, MVB12B, MYCBP2, MYH9, MYO1E, MYO1F, MYO5A, MYO9A, MYO9B, MYOF, N4BP2L2, NAALADL2, NACA, NAIP, NAMPT, NAP1L1, NAP1L4, NAV2, NAV3, NBAS, NBEA, NBEAL1, NCK1, NCK2, NCKAP1L, NCKAP5, NCOA1, NCOA2, NCOA3, NCOA7, NCOR1, NCOR2, NDFIP1, NEDD4L, NEK7, NEMF, NF1, NFAT5, NFATC2, NFATC3, NFE2L2, NFIA, NFIC, NFKB1, NHSL1, NIBAN1, NINJ1, NIPBL, NKTR, NLK, NLRP1, NMT1, NOL4L, NPAS3, NPC1, NPC2, NPEPPS, NPL, NR3C1, NRDC, NRF1, NRP1, NSD1, NSD3, NSF, NSMCE2, NT5C2, NUAK1, NUBPL, NUCKS1, NUDT3, NUFIP2, NUMB, OFD1, OGA, OGFRL1, OGT, OLA1, OLR1, OOEP, OS9, OSBPL1A, OSBPL3, OSBPL8, OSBPL9, OSTF1, OXR1, P2RX7, P2RY12, P3H2, P4HA1, PABPC1, PACS1, PACSIN2, PADI2, PAFAH1B1, PAG1, PAK1, PAK2, PALD1, PAN3, PAQR8, PARP14, PARP4, PARP8, PBRM1, PBX3, PCBP2, PCCA, PCED1B, PCM1, PCMTD1, PCNX1, PCNX2, PDCD6IP, PDE3B, PDE4B, PDE4D, PDE4DIP, PDE7A, PDE8A, PDGFC, PDK4, PDS5A, PDS5B, PDSS2, PDXDC1, PEAK1, PELI1, PELI2, PFKFB3, PFN1, PGM5, PHACTR1, PHACTR2, PHACTR4, PHC2, PHC3, PHF14, PHF20, PHF21A, PHF3, PHIP, PHKB, PHYKPL, PI4KA, PIAS1, PIBF1, PICALM, PIGN, PIK3AP1, PIK3CA, PIK3CD, PIK3R1, PIK3R5, PILRA, PIP4K2A, PITPNA, PITPNB, PITPNC1, PKD2, PKM, PKN2, PLA2G4A, PLAGL1, PLCB2, PLCG2, PLCL1, PLCL2, PLD1, PLEKHA2, PLEKHA5, PLEKHA7, PLEKHO1, PLXDC2, PMS1, PNISR, PNN, POGZ, POLK, POU2F1, POU2F2, PPA2, PPARD, PPHLN1, PPIA, PPIG, PPP1R12A, PPP1R12B, PPP1R2, PPP1R21, PPP2R2A, PPP2R5C, PPP2R5E, PPP3CA, PPP3CC, PPP4R3A, PPP6R2, PPP6R3, PRAM1, PRDM2, PREX1, PRIM2, PRKAG2, PRKCA, PRKCB, PRKCE, PRKCH, PRKD3, PRKDC, PRKN, PRKRIP1, PRKX, PRMT2, PRP4K, PRPF38B, PRPF40A, PRR14L, PRRC2B, PRRC2C, PSAP, PSD3, PSMA1, PSMD1, PSME4, PTBP2, PTBP3, PTEN, PTGES3, PTK2, PTMA, PTPN12, PTPN18, PTPN2, PTPRA, PTPRC, PTPRE, PTPRJ, PTPRM, PUM1, PUM2, QKI, QTMAN, R3HDM1, R3HDM2, RAB10, RAB11A, RAB12, RAB1A, RAB2A, RAB31, RAB3GAP1, RAB6A, RAB7A, RABEP1, RABGAP1, RABGAP1L, RAC1, RACK1, RAD51B, RAF1, RALGAPA1, RALGAPA2, RALGAPB, RALGPS2, RALY, RANBP2, RANBP9, RAP1A, RAP1B, RAP1GAP2, RAP1GDS1, RAPGEF1, RAPGEF2, RAPH1, RASA1, RASA2, RASA3, RASAL2, RASGEF1B, RASGEF1C, RASSF4, RASSF8, RB1, RB1CC1, RBFOX1, RBL2, RBM25, RBM26, RBM33, RBM39, RBM47, RBM6, RBMS1, RBMX, RBPJ, RC3H1, RCOR1, RCSD1, RECK, REL, RELCH, REPS1, RERE, REV3L, RFX3, RFX7, RGS1, RGS10, RGS12, RHBDF2, RHOQ, RHOT1, RIC1, RICTOR, RIN2, RIN3, RLF, RNF111, RNF115, RNF125, RNF13, RNF130, RNF144B, RNF145, RNF149, RNF150, RNF213, RNF216, RNF38, RNGTT, RNMT, RNPC3, ROCK1, ROCK2, RORA, RPL10, RPL11, RPL13, RPL13A, RPL14, RPL15, RPL18, RPL19, RPL23, RPL23A, RPL27, RPL27A, RPL28, RPL29, RPL3, RPL30, RPL31, RPL32, RPL34, RPL35, RPL35A, RPL36, RPL37A, RPL38, RPL41, RPL5, RPL6, RPL7, RPL7A, RPL8, RPLP0, RPLP1, RPLP2, RPRD2, RPS11, RPS14, RPS15, RPS16, RPS17, RPS18, RPS19, RPS2, RPS20, RPS23, RPS24, RPS25, RPS27A, RPS28, RPS3, RPS4X, RPS5, RPS6, RPS6KA2, RPS6KA3, RPS6KA5, RPS6KC1, RPS7, RPS8, RPS9, RPSA, RREB1, RSF1, RSRC1, RSRP1, RTN3, RTN4, RTTN, RUBCNL, RUFY3, RUNX1, RUNX2, RYR1, SAMD12, SAMD4A, SAMHD1, SAMSN1, SARAF, SAT1, SBF2, SCAF11, SCAF8, SCAPER, SCFD1, SCFD2, SCIN, SCLT1, SCMH1, SDCBP, SDCCAG8, SDK1, SEC14L1, SEC22A, SEC24B, SEC31A, SEC62, SEL1L, SELPLG, SEMA4D, SENP5, SENP6, SENP7, SEPTIN2, SEPTIN6, SEPTIN7, SERF2, SERPINB6, SERPINB9, SESN1, SETBP1, SETD2, SETD5, SETX, SF1, SF3B1, SFMBT2, SGK1, SGMS1, SH2B3, SH3BGRL, SH3KBP1, SH3RF3, SH3TC1, SHPRH, SHTN1, SIK2, SIK3, SIL1, SIPA1L1, SIPA1L2, SIPA1L3, SIRPA, SKAP2, SKI, SKIC3, SKIL, SLA, SLC11A1, SLC11A2, SLC15A2, SLC1A3, SLC23A2, SLC25A13, SLC25A37, SLC26A3, SLC2A13, SLC2A3, SLC2A5, SLC38A2, SLC38A9, SLC39A10, SLC39A11, SLC4A7, SLC8A1, SLC9A9, SLCO2B1, SLMAP, SLTM, SLX4IP, SMAD2, SMAP2, SMARCA2, SMARCC1, SMC5, SMCHD1, SMG1, SMURF1, SMURF2, SMYD3, SNAP25, SNCA, SND1, SNRNP70, SNX1, SNX13, SNX2, SNX24, SNX29, SNX6, SNX9, SOAT1, SOCS6, SON, SORL1, SORT1, SOS1, SOS2, SP100, SP140, SP3, SPARCL1, SPATA6, SPATS2L, SPECC1, SPG11, SPI1, SPIDR, SPIN1, SPOPL, SPP1, SPPL3, SPRED1, SPRED2, SPTLC2, SREBF2, SRGAP1, SRGAP2, SRGAP2B, SRGAP2C, SRGAP3, SRGN, SRPK2, SRRM2, SRSF11, SRSF4, SRSF5, SRSF7, SSBP2, SSH1, SSH2, ST3GAL1, ST3GAL6, ST6GAL1, ST6GALNAC3, ST8SIA4, STAB1, STAG1, STAG2, STARD13, STAT3, STAT5B, STAT6, STAU2, STEAP1B, STIM1, STIM2, STK10, STK17A, STK3, STK32B, STK38, STK4, STRBP, STRN3, STX12, STX7, STX8, SUCLG2, SUFU, SUMF1, SUPT3H, SUSD6, SWAP70, SYK, SYNDIG1, SYNE1, SYNRG, SYT1, SYT17, SYTL3, TAB2, TACC1, TAF15, TAF1D, TAF3, TANC1, TANC2, TANGO6, TANK, TAOK1, TAOK3, TASOR2, TAX1BP1, TBC1D1, TBC1D12, TBC1D14, TBC1D22A, TBC1D2B, TBC1D4, TBC1D5, TBC1D8, TBCK, TBL1XR1, TBXAS1, TCF12, TCF25, TCF4, TCF7L2, TENM4, TENT2, TERF2IP, TET2, TET3, TFCP2, TFEC, TGFB1, TGFBR1, TGFBR2, THADA, THOC2, THRAP3, TIAM1, TIMM23B, TIMP2, TLE4, TLK1, TLK2, TLN2, TLR1, TLR2, TM6SF1, TM9SF2, TMBIM6, TMC8, TMCC1, TMCC3, TMEM106A, TMEM117, TMEM131, TMEM131L, TMEM156, TMEM163, TMEM165, TMEM176B, TMEM181, TMEM65, TMSB10, TMSB4X, TMT1A, TNFAIP8, TNFRSF1A, TNFRSF1B, TNIK, TNKS, TNRC18, TNRC6A, TNRC6B, TNS3, TOP1, TPK1, TPM3, TPT1, TRA2A, TRA2B, TRAK1, TRANK1, TRAPPC9, TREM2, TRIM33, TRIM44, TRIO, TRIP12, TRPC4AP, TRPM2, TRPM7, TRPS1, TSC22D2, TSPAN14, TTBK2, TTC14, TTC17, TTC28, TTC3, TTC7A, TTC7B, TUBA1B, TULP4, TUT4, TUT7, TXNIP, TXNRD1, TYMP, TYROBP, TYW1, U2SURP, UBA3, UBAC2, UBASH3B, UBB, UBC, UBE2B, UBE2D2, UBE2D3, UBE2E1, UBE2E2, UBE2H, UBE2K, UBE2R2, UBE3A, UBE3C, UBE4B, UBL3, UBR1, UBR2, UBR3, UBR5, UGGT2, UPF2, USP15, USP24, USP25, USP3, USP32, USP33, USP34, USP39, USP47, USP53, USP6NL, USP8, USP9X, UST, UTRN, UVRAG, VAPA, VASH1, VAV1, VMP1, VOPP1, VPS13B, VPS13C, VPS13D, VPS35L, VPS53, VPS8, VSIG4, VSIR, VTI1A, WAC, WAPL, WASF2, WASHC4, WDFY2, WDFY3, WDFY4, WDPCP, WDR26, WDR37, WDR7, WDR70, WIPF1, WNK1, WNT2B, WSB1, WWC2, WWOX, XAF1, XKR6, XPO1, XPO5, XPO6, XPR1, XRCC5, XRN1, YAF2, YTHDC2, YWHAE, YWHAH, ZBTB16, ZBTB20, ZC3HAV1, ZCCHC7, ZDHHC14, ZEB1, ZEB2, ZFAND3, ZFAND6, ZFC3H1, ZFHX3, ZFP36L1, ZFP36L2, ZFR, ZHX2, ZMAT3, ZMYM2, ZMYM4, ZMYND11, ZMYND8, ZNF106, ZNF148, ZNF207, ZNF280D, ZNF292, ZNF33A, ZNF407, ZNF518A, ZNF609, ZNF618, ZNF638, ZNF644, ZNF652, ZNF710, ZNF83, ZNF846, ZNF90, ZNG1E, ZNRF2, ZRANB2, ZSWIM6, ZZEF1, ZZZ3
Column: TRC2-9-e12373-s011.xlsx-Table_S27_Mathys_Fem_DEGs-Gene
Caption: SUPPORTING INFORMATION  Click here for additional data file

Genes (23): APOE, CAMK2A, CAMK2B, CAMK2G, CLSTN1, CXCR4, DKK1, EGR3, EPHA4, EPHB2, GAP43, GRIN2A, GRIN2B, LRFN2, MAPT, NRG1, NRXN2, NRXN3, PRNP, RAB3A, STX1B, THY1, VGF
Column: TRC2-9-e12373-s005.xlsx-Table_S64_Synap_Literature-Unnamed_0
Caption: SUPPORTING INFORMATION  Click here for additional data file

Genes (26): APOE, CAMK2A, CAMK2B, CAMK2D, CAMK2G, CLSTN1, CXCR4, DKK1, EGR3, EPHA4, EPHB2, GAP43, GRIN2A, GRIN2B, LRFN2, MAPT, NRG1, NRXN2, NRXN3, PRNP, RAB3A, ROCK1, ROCK2, STX1B, THY1, VGF
Column: TRC2-9-e12373-s005.xlsx-Table_S65_Synap_Gene_Analysis-Unnamed_0
Caption: SUPPORTING INFORMATION  Click here for additional data file

Genes (28): AKAP17A, ASMTL, CD99, CHM, DDX3X, DHRSX, EIF1AX, EIF2S3, GTPBP6, IL3RA, IRAK1, KDM5C, KDM6A, NAP1L3, PIN4, PLCXD1, PNPLA4, PPP2R3B, RPS4X, SLC25A6, SMC1A, STS, SYAP1, TXLNG, UBA1, USP9X, ZBED1, ZFX
Column: TRC2-9-e12373-s004.docx-10-Gene
Caption: have far more significant DEGs than the other cell types (Methods, Figure 2, Table **S1**)  SUPPORTING INFORMATION  Click here for additional data file

Genes (545): A2ML1, ABAT, ABCA1, ABHD2, ACER3, ACIN1, ACO2, ADAMTS10, ADCYAP1R1, ADD1, ADRA1A, AGO3, AHDC1, AHNAK, AK3, AKAP9, AKT2, AMOT, ANAPC16, ANK2, ANKIB1, ANKRD11, ANKRD26, ANKRD36C, APBB1, AQR, ARAP2, ARB2A, ARFGAP1, ARHGAP35, ARHGAP42, ARHGAP5, ARHGEF4, ARID2, ARID4A, ARMC2, ARNT2, ASTN1, ASTN2, ASXL2, ATAD2B, ATM, ATP1B3, ATP2B4, ATRX, B4GALNT4, BAZ2B, BBS9, BCAT2, BICD1, BLTP1, BMPR1A, BOD1L1, BPTF, BRD10, BRD2, BRD8, BRINP3, BRWD1, BTRC, C2CD5, CAB39L, CAMK2B, CAMK2G, CAPN2, CASKIN1, CCAR1, CCDC30, CCDC6, CCDC91, CCDC92, CCNL2, CDC42EP4, CDH2, CDH4, CDK5RAP2, CELF1, CEP112, CEP126, CEP162, CEP170, CEP350, CFAP54, CFLAR, CGGBP1, CHD2, CHD9, CHDH, CHFR, CHIC1, CHST11, CLASRP, CLCN7, CLK1, CMTM4, CMYA5, CNTN1, COL21A1, COL27A1, COL4A5, COL6A1, COLGALT2, COMT, CPEB2, CPQ, CPSF7, CRB2, CREBBP, CRELD1, CRLF1, CROCC, CRTC1, CRYAB, CSPG5, CSPP1, CSRP1, CSTPP1, CTBP2, CTDSPL, CUL3, CUX1, CWF19L2, CYBRD1, DAG1, DAPK1, DCAF10, DCUN1D1, DDR1, DDX17, DDX46, DECR1, DGCR2, DGKZ, DHRS3, DHRSX, DHX30, DHX9, DIXDC1, DKK3, DLGAP1, DNAJB2, DNMT3A, DOCK3, DOCK7, DOCK9, DPP7, DRC8, DTX1, DYNC1LI2, DYNLRB1, EAF2, ECE1, EDNRB, EEF1A1, EEF1D, EEF2K, EFHD1, EGLN3, EIF2AK4, EIF4G3, ELF1, ENAH, EPHA4, EPHX1, ERI3, ETV1, EXT2, EYA2, EZH1, EZR, FAIM2, FAM120A, FAM133B, FAM171A1, FAM193B, FAM217B, FAT1, FAXDC2, FEZ1, FGD6, FLRT2, FNBP1L, FUT8, FXR1, FZD3, GAS2L1, GATM, GGA1, GGA2, GLB1, GNAI2, GNG12, GOLGB1, GOLM2, GPR75-ASB3, GRAMD1C, GSN, GTF2I, HDDC2, HECTD4, HEPH, HERC2, HERC3, HGF, HIF3A, HMGB1, HP1BP3, HRH1, IFRD1, IFT122, IGSF11, IL17RB, INO80D, INPP4B, INPP5B, INPPL1, IQCB1, IQCK, IRAK1BP1, ITGB5, ITGB8, JAM2, KANSL1L, KAT2A, KBTBD12, KCNJ10, KCNN3, KDM3B, KIAA1671, KIAA1958, KIF13A, KIF1A, KIF27, KIF2A, KLC1, KLHL24, KLHL7, KNOP1, KPNA1, KPNA6, KTN1, LAMP2, LARP1, LARP7, LCNL1, LCOR, LENG8, LGI1, LIMCH1, LMBR1, LNPEP, LONP2, LONRF2, LPIN2, LRP1, LRP1B, LRP4, LRRC37B, LRRC4B, LRSAM1, LSM14A, LSS, LUC7L, LUC7L3, MAML2, MAP4K5, MAPK1, MAPK10, MAPK8IP3, MARCHF6, MBNL2, MCPH1, ME2, MED13, MEGF9, MGLL, MIB1, MICALL2, MIER1, MKLN1, MLLT6, MOB1B, MPDZ, MPHOSPH8, MRAS, MRPL41, MRPS5, MRPS6, MT1E, MT1G, MTOR, MTSS2, MTUS1, MVB12B, MXD4, MXI1, MYBPC1, NACC2, NAV2, NAV3, NCAM2, NCAN, NCOA2, NDRG2, NDUFB4, NEBL, NEK11, NEK9, NELFA, NFATC4, NFIB, NFYC, NLGN3, NMT1, NOTCH2, NPAS2, NPTN, NR2C1, NR2F1, NSMF, NSUN6, NWD1, OFD1, OGDH, OGT, OSTM1, OXR1, PABPN1, PACS1, PACS2, PADI2, PARD3, PARVA, PAX6, PBXIP1, PCDH17, PDE4DIP, PFKP, PHF21A, PHF3, PHGDH, PLCG1, PLEC, PLEKHA7, PLPP1, PLXNB1, PLXNB2, PNISR, PNPLA6, POR, POU3F3, PPARA, PPARGC1A, PPM1B, PPP1R12A, PPP2R1B, PPP4R4, PRCP, PRKD1, PRKG1, PRMT2, PRP4K, PRPF40A, PRRC2C, PSD2, PSMA1, PSMD1, PSMD11, PTAR1, PTBP2, PTEN, PTMA, PTPRK, PTPRS, PTTG1IP, PUM2, PWWP2A, PYGB, RAB10, RAB31, RAB3GAP1, RAMP1, RANBP3L, RASSF8, RAVER2, RBM26, RBM28, RBM6, RDX, RFTN2, RFX7, RGS12, RGS3, RHOQ, RHOT1, RHPN1, RIC8B, RIMS1, RNF130, RNF157, RNF169, RNF182, RNF216, RNF220, RNF24, RORA, RPS6KA5, RSF1, RUFY2, RYK, S1PR1, SACS, SAFB2, SASH1, SBNO1, SCAP, SCAPER, SCD5, SCP2, SCRN1, SDC3, SEL1L3, SEPTIN8, SESN1, SESN3, SF3B1, SF3B2, SFSWAP, SH3BGRL, SHPRH, SLC16A9, SLC1A4, SLC25A18, SLC27A1, SLC30A1, SLC38A2, SLC39A11, SLC39A12, SLC44A1, SLC7A11, SLC7A2, SMTN, SNRNP70, SNX27, SORL1, SOS2, SPAG16, SPAG9, SPATS2, SPATS2L, SPECC1, SPEN, SPIRE1, SREK1, SRGAP1, SRI, SRRM2, STARD13, STARD3, STAU1, STIM2, STXBP5, SUGP2, SUN2, SUPT5H, SWAP70, SWT1, SYMPK, SYNE1, SYNGR1, SYNRG, SYTL4, TAFA5, TBC1D5, TBCD, TCF4, TEAD1, TGFBR3, THRA, THRB, TIAM1, TLE4, TLN2, TMA7, TMBIM6, TMEM132A, TMEM184B, TMEM219, TMEM245, TMEM259, TMEM47, TNK2, TNPO2, TNRC6A, TOB2, TP53BP2, TPD52L1, TPR, TRIL, TRIM8, TRIP11, TSC2, TTC3, UBE2G2, UBE2L3, UBE4A, UBE4B, UBL3, UBR4, UBXN2A, UBXN7, UPF2, USP33, USP34, UTRN, VAV3, VCAN, VOPP1, VPS13A, VPS13C, VPS50, WDFY2, WDR26, WDR33, WDR48, WDR70, WFS1, WIPF2, WNK2, YIPF4, ZBTB1, ZBTB38, ZC3H12C, ZC3H14, ZC3H6, ZER1, ZFAND6, ZFR, ZHX3, ZMAT3, ZNF644, ZNF706, ZNF862, ZSWIM8, ZXDC
Column: TRC2-9-e12373-s001.xlsx-Table_S8_Astro_upregulated-Gene
Caption: we did sensitivity analysis for the logFC threshold (Supplementary Text and Tables S5–S7). Tables **S8–S15**  SUPPORTING INFORMATION  Click here for additional data file

Genes (516): AASS, ABCB7, ABCD3, ABHD18, ABI1, ACAA1, ACOT11, ACSL3, ACSS3, ACTG1, ACTR10, ACYP2, ADAM23, ADK, AFTPH, AGPAT3, AGPAT5, AGT, AIG1, AKAP12, AKAP13, ALDH1A1, ALMS1, ANGPTL4, ANKAR, ANKRD13C, ANO5, ANOS1, AOPEP, AP1G1, AP3B1, APOE, ARFGEF3, ARHGAP21, ARHGAP24, ARHGEF9, ARID1B, ARL6IP5, ASRGL1, ATF6, ATG7, ATL1, ATP2A2, ATP2B1, ATP2B2, ATP6V1H, ATP9B, ATR, ATXN1, ATXN10, ATXN3, AVL9, BAALC, BCL2, BCL9, BCR, BHLHE40, BMERB1, BMPR1B, BMPR2, C11orf58, C3orf70, CACHD1, CACUL1, CADM1, CADPS, CAMSAP2, CAND1, CAPN7, CAPZA1, CAT, CBLB, CD47, CDC14B, CDC16, CDHR3, CDK17, CECR2, CFL1, CGNL1, CHCHD10, CHCHD2, CHD6, CHD8, CHN1, CIRBP, CLEC16A, CLIP1, CLIP4, CLTC, CMIP, COG5, COMMD1, COX4I1, COX5B, COXFA4, CPNE8, CPSF6, CREB1, CRIM1, CRY2, CSNK2A1, CTDSPL2, CYFIP2, CYP27A1, DARS1, DCHS2, DCXR, DENND5A, DGKG, DIO2, DMXL2, DOCK4, DOP1A, DPH6, DPY19L3, DYNC1H1, DYNC2LI1, ECHDC2, EDF1, EFR3A, EIF2S3, EIF3E, EIF4A2, ENOSF1, ENTPD1, EPB41L5, EPM2AIP1, EPS8, ERC1, ESYT2, ETFA, ETFDH, ETV6, F3, FADS1, FADS2, FADS3, FAM227B, FAR1, FARP1, FBXL7, FBXW11, FDFT1, FERMT2, FEZ2, FGFR2, FGGY, FMN2, FNBP1, FNDC3A, FOXJ3, FREM2, FTH1, GABRA2, GALNT11, GANC, GAPDH, GAPVD1, GBF1, GDAP1, GIGYF2, GLUD1, GNA14, GNPTAB, GOSR1, GPBP1, GPC1, GPC5, GPHN, GRID1, GSK3B, H3-3B, HADHB, HDAC8, HGSNAT, HIVEP2, HK1, HLA-A, HNRNPC, HOOK3, HSD17B12, HSDL2, IBTK, ICA1L, IDH2, IFITM3, IFT43, IKZF2, INPP5F, INTS10, INTS3, INTU, IRAG1, ITCH, ITGA6, ITGAV, ITPR2, IZUMO4, KALRN, KCNQ3, KDM4C, KDM5B, KDM6A, KHDRBS1, KIAA1328, KIDINS220, KIF16B, KPNA3, KPNB1, KREMEN1, LANCL1, LARP4B, LGI4, LGR4, LIMS1, LMBRD1, LRP2BP, LRPPRC, LRRC3B, LYST, MAGI3, MAN2A1, MAP3K13, MAP3K5, MAPKAP1, MAPRE2, MAPT, MARCKSL1, MARK1, MAST4, MBD5, MDH1, MED13L, MEIS2, MFHAS1, MGA, MGMT, MGST1, MICU3, MPC1, MRPS25, MRTFB, MSI2, MSMO1, MTDH, MTF2, MTHFD2L, MTM1, MTMR3, MTMR9, MYEF2, MYH10, MYO5A, MYOM1, NAA15, NAALADL2, NALCN, NARF, NBEA, NCKAP1, NDUFS5, NDUFV1, NEK7, NEO1, NFE2L2, NMD3, NNT, NPAS3, NPC1, NRBP2, NRCAM, NRG3, NRP1, NSMAF, NTRK3, NUP42, NUP58, OAT, OCIAD1, OLA1, OLFM1, OPA1, ORC3, OSBPL11, OSBPL8, PAAF1, PAMR1, PAN3, PARG, PCCA, PCDH9, PCGF5, PDCD6IP, PDE4D, PDIA3, PDK4, PEBP1, PER3, PGAP1, PHACTR1, PHF21B, PHIP, PHYKPL, PIGN, PIK3CB, PILRB, PIP4K2A, PIP5K1A, PITPNC1, PJA2, PKIA, PLCB1, PLD3, PMS1, PNKD, PNPLA8, POGZ, PPIA, PPIL2, PPM1L, PPP1R3C, PPP3CC, PRDM5, PREPL, PRKAR1A, PRTFDC1, PRXL2A, PSD3, PSMG4, PTCD3, RAB11A, RAB11FIP2, RAB2A, RAB34, RAB3GAP2, RAB6A, RABGAP1, RALGAPA1, RALGAPA2, RASA1, RASSF4, RBFOX2, RBM25, RBM39, RBMS3, RECK, REEP5, RELCH, RERG, RGL1, RGS20, RHEB, RHPN2, RIC1, RIC3, RNF217, RPL13, RPL15, RPL28, RPL29, RPL8, RPRD1A, RPS15, RPS6KC1, RPS9, RTN4, S100A1, SAMD4B, SARAF, SAT1, SBF2, SCAF11, SCARA3, SCG3, SCMH1, SCML1, SCRG1, SEC14L1, SEC23A, SEC31A, SEC63, SEMA4B, SEMA6D, SEPTIN11, SERPINI1, SESTD1, SETX, SF1, SFMBT2, SFPQ, SGPL1, SKP1, SLC13A3, SLC14A1, SLC1A3, SLC20A1, SLC25A12, SLC25A36, SLC25A37, SLC25A46, SLC30A9, SLC35F5, SLC35H1, SLC44A3, SLCO1C1, SLF2, SMG7, SMURF2, SNAP25, SNAP91, SND1, SNX13, SNX29, SNX9, SORCS2, SPATA6, SPOCK1, SPTBN1, SREBF2, SRP54, SRSF2, ST3GAL1, ST7, STAT2, STK24, STK3, STMN1, STON2, SUZ12, SYT1, TAF1, TAF3, TARBP1, TBCA, TBL1X, TCF7L2, TERF1, TFCP2, TFG, THADA, THBS4, THOC1, THRAP3, THSD7A, TM9SF2, TMED10, TMEM150C, TMEM164, TMEM165, TMEM168, TMEM41B, TMEM59, TNIK, TNKS, TNS1, TOP1, TOP2B, TPI1, TRA2A, TRAF3, TRIM9, TRIP12, TSC1, TSEN2, TSPAN7, TTC14, TUBA1A, TUBA1B, TUBB2A, TUBB2B, TULP3, TXNRD1, UBA2, UBAC2, UBAP1, UBN2, UBR1, UCHL1, UFL1, UGP2, UNC13B, UNC80, UQCR10, UQCRC2, USP16, USP22, USP54, UVRAG, VCL, VDAC3, VMP1, WDR37, WDR41, WSB1, WWTR1, XPO4, XRCC5, XRRA1, YEATS2, YWHAZ, ZC2HC1A, ZC3H15, ZCCHC7, ZDHHC17, ZDHHC2, ZFHX3, ZFYVE28, ZFYVE9, ZIC1, ZNF302, ZNF44, ZNF518A, ZNF532, ZNF638, ZNF708
Column: TRC2-9-e12373-s001.xlsx-Table_S9_Astro_downregulated-Gene
Caption: we did sensitivity analysis for the logFC threshold (Supplementary Text and Tables S5–S7). Tables **S8–S15**  SUPPORTING INFORMATION  Click here for additional data file

Genes (916): ABCA10, ABCA2, ABCA3, ABCA7, ABCE1, ABHD13, ABHD17A, ABTB1, ACAP3, ACIN1, ACSS2, ADAMTS10, ADCY5, ADD3, ADGRL1, ADIPOR2, ADNP, AGAP2, AGAP3, AGPAT4, AHDC1, AJAP1, AK3, AK5, AK9, AKAP1, AKAP10, AKAP9, AKT1, AKT2, AMER3, AMPD2, AMPH, ANKAR, ANKRD13D, ANKRD24, AP1G2, AP1M1, AP5Z1, ARFGAP1, ARFRP1, ARHGAP22, ARHGAP39, ARHGAP5, ARHGEF17, ARHGEF25, ARHGEF4, ARL6IP4, ARMCX2, ARPP21, ASPHD2, ATF1, ATF2, ATF7IP, ATM, ATP13A1, ATP8B2, ATRNL1, ATXN7L3, AUP1, AXIN1, B3GALT2, B3GAT1, B3GLCT, B4GALNT1, B4GALNT4, BAG6, BAHCC1, BANP, BAP1, BAZ2A, BAZ2B, BCAR1, BCL11A, BCL11B, BIN1, BLTP2, BMI1, BPTF, BRAT1, BRD1, BRD10, BRD2, BRF1, BRPF3, BRSK1, BRSK2, BRWD1, BSG, BTBD2, C15orf61, C19orf12, C19orf25, C1orf115, C2orf72, C4orf50, CABIN1, CACNA1A, CACNA1E, CACNA1I, CACNB3, CACNG7, CADPS, CAMK2A, CAMK2N1, CAMKV, CAMSAP3, CARM1, CARS2, CASKIN1, CBLN2, CCND3, CDH10, CDH6, CDK10, CDK16, CDK5R2, CDK9, CDON, CELF5, CENATAC, CENPC, CEP126, CEP250, CEP70, CEPT1, CERS4, CERS5, CFAP46, CGGBP1, CHD1, CHD3, CHD5, CHPT1, CHST1, CHST10, CIC, CIT, CIZ1, CLASP1, CLASRP, CLCN7, CLDN12, CLIP2, CLK1, CLU, CLUH, CMTR1, CNIH2, CNOT6, CNTN2, CNTRL, COASY, COL19A1, COL6A1, CPAP, CPLX2, CPNE1, CPNE9, CPSF1, CPSF7, CPT1C, CREB1, CREBBP, CRLF1, CROCC, CRTC1, CSMD2, CSNK1G2, CTBP1, CTDSP2, CTIF, CUL9, CWF19L2, CX3CL1, CXXC1, CXXC4, CYB5R4, CYP46A1, CYTH1, DAB2IP, DBN1, DDN, DDX56, DEAF1, DEF8, DENND10, DENND4B, DENND6B, DESI1, DGKZ, DHFR, DHRSX, DIPK1B, DLG4, DLGAP3, DNA2, DNAJB2, DNAJC21, DNAJC7, DNAJC9, DNM2, DPF1, DPP7, DPYSL4, DRG2, DSCAML1, DTX3, DUS1L, DUSP8, DVL1, E2F4, EEF1D, EEF2K, EEIG1, EGFL7, EHMT1, EHMT2, EIF3B, ELAVL3, ELFN2, ELK1, EMB, ENTREP3, EP300, EPHA10, EPHA6, EPHA7, EPHB6, ERCC6L2, ERGIC3, ERMP1, ESRRA, EVI5L, EVL, EXD2, EXOSC6, EXTL1, FAAH, FAM110B, FAM135B, FAM171A1, FAM171A2, FAM174B, FAM193B, FAM222B, FAM234B, FAM50A, FAM53C, FAM89B, FANCM, FARP2, FASN, FASTK, FASTKD4, FBLL1, FBN1, FBRSL1, FBXL20, FBXL3, FBXO44, FBXW5, FCHO1, FGD1, FGF14, FGFR1OP2, FKBP5, FLOT2, FLRT3, FOXN2, FPGS, FRAS1, FRMD3, FSD1, FSD1L, FSTL5, FUBP1, FURIN, GABPA, GAK, GALNT1, GALNT16, GALNT9, GAMT, GANAB, GAS2L1, GAS6, GBA1, GCN1, GGA1, GIGYF1, GIT1, GKAP1, GLCCI1, GNAI2, GNB2, GOLGA3, GOLGA7B, GPAT4, GPC1, GPR137, GPR85, GPS1, GPS2, GPSM1, GRAMD1B, GRIA3, GRID2, GRIK5, GRIN1, GRM1, GSPT1, GTF2I, GTF3C5, GTPBP6, H1-0, H1-10, HDAC5, HDGF, HEATR3, HERC2, HEXD, HEXIM1, HGS, HIBCH, HID1, HIVEP3, HNRNPH3, HNRNPLL, HOMER2, HP1BP3, HRAS, HS6ST1, HSF1, HTR1E, HUS1, IDH3G, IFRD1, IFT140, IGF2R, IGFL4, IMPDH1, INPP4B, INSR, IP6K2, IPO13, IPO8, IQSEC2, IRAK1BP1, IRF2, IRF2BP2, IRS1, ITGB8, ITPK1, ITPKA, ITPRID2, JADE2, JAM3, JOSD1, JPH4, KANSL1L, KAT2A, KAT8, KCNA1, KCND2, KCNH7, KCNIP2, KCNJ6, KCNJ9, KCNK12, KCNMB4, KCNN1, KCNQ2, KCNT1, KCTD16, KCTD17, KDM2A, KHSRP, KIAA0930, KIAA1549L, KIAA1958, KIAA2012, KIF21B, KIF27, KIF5B, KIFC2, KIFC3, KLHL20, KLHL21, KLHL23, KLHL24, KLHL29, KLHL3, KLHL4, KMT2B, KNDC1, KTN1, LAMC1, LATS1, LCOR, LEMD2, LENG8, LETM1, LHFPL4, LHX2, LMF2, LMNA, LMO3, LMTK1, LMTK3, LNX1, LONP1, LPCAT4, LRFN4, LRP1, LRP1B, LRP3, LRRC37B, LRRC4, LRRC41, LRRC4B, LRRN2, LRRN3, LSM14A, LSS, LTA4H, LTBP3, LTBP4, LY6H, MAML2, MAN2C1, MAP2, MAP2K7, MAP3K10, MAP6, MAPK11, MAPK12, MAPK8IP1, MAPK8IP2, MAPKBP1, MATK, MAVS, MBD3, MCTP1, MDM4, MED15, MED25, MED9, MFSD12, MGAT4B, MGAT5B, MGRN1, MIB2, MIOS, MKLN1, MLLT1, MLLT3, MLLT6, MLXIP, MLXIPL, MMP17, MMS19, MOB2, MPPED1, MROH1, MRPL28, MRPL41, MT3, MTCL2, MTHFR, MTUS2, MVB12B, MVD, MXD4, MYH9, MYT1L, N4BP1, N4BP2L2, NAA16, NACC1, NADSYN1, NAT14, NAV1, NCLN, NCOA5, NDUFA3, NEGR1, NEK4, NELFA, NELFB, NEO1, NEUROD2, NFATC3, NFIA, NFIC, NFYC, NHSL2, NIM1K, NISCH, NLGN4Y, NME3, NMNAT3, NMT1, NOC2L, NOVA1, NPIPB5, NPY1R, NR2F1, NR3C1, NR6A1, NRDE2, NRG1, NRXN2, NSA2, NSMF, NSUN6, NTRK3, NUDT16L1, NUMA1, NUP93, NXF1, OBSL1, OGT, OPRD1, OPRM1, ORAI2, OTUD4, OTUD7B, P3H3, P3H4, P4HB, PACS2, PAG1, PAIP1, PALM, PAPOLA, PAQR3, PARP11, PARP6, PC, PCID2, PCMTD2, PCYT1A, PDCD7, PDE2A, PDK2, PDLIM7, PDZD4, PER1, PEX6, PFKL, PHACTR2, PHF1, PHF2, PHF21A, PIANP, PIAS4, PIDD1, PIK3CA, PIK3CB, PIP5K1C, PISD, PITPNM2, PITPNM3, PKD1, PLBD2, PLCB4, PLEC, PLEKHA2, PLEKHA6, PLEKHM1, PLEKHO1, PLPP7, PLPPR2, PLXDC2, PLXNA1, PLXNA2, PLXNB2, PLXND1, PMPCA, PMPCB, PNISR, PNPLA6, POLN, POLR3B, POM121, POR, POU6F1, PPM1D, PPM1F, PPP1CC, PPP1R13B, PPP1R16B, PPP2R5C, PPP4C, PPP4R2, PPP4R4, PPP6R1, PPP6R2, PPTC7, PRDM8, PRKAR2B, PRKCSH, PRKD1, PRKG1, PRPF38B, PRPF39, PRR14, PRR14L, PRR36, PRRC2A, PRSS3, PTDSS2, PTMS, PTOV1, PTPN13, PTPN23, PTPRA, PTPRK, PTPRU, QSOX1, RAB11FIP3, RAB15, RAB26, RAB2B, RABGAP1L, RABL6, RAI1, RALGPS2, RANGAP1, RAP1GAP, RASGEF1A, RBFOX3, RBM10, RBM22, RBM26, RBM28, RBM33, RBM48, RBM4B, RBX1, REEP2, RELCH, RER1, RERE, RESF1, REXO1, RFNG, RFX1, RFX3, RGS7BP, RHBDD3, RHPN1, RIMS3, RING1, RIT2, RNASEH2C, RNF169, RNF185, RNF208, RNF44, RPGR, RPIA, RPL22, RPL35, RPL36, RPP30, RPS11, RPS29, RPS6KB1, RPTOR, RRP1, RRP12, RRP15, RSAD1, RUBCN, RUNDC3A, RUNX1T1, RUSC1, RYR3, S100PBP, SAMD14, SAMHD1, SARM1, SASH1, SAXO2, SBF1, SCAP, SCARB1, SCN3A, SCN4B, SEC16A, SEC22B, SEC24C, SEC61A1, SEMA3C, SEMA6B, SEMA7A, SENP6, SETD2, SETDB2, SF3B1, SFI1, SFPQ, SFSWAP, SGSM3, SH3BGRL, SH3PXD2A, SHC2, SHOC2, SHPRH, SIPA1L3, SIRAL2, SIRT1, SIRT2, SIRT7, SKIC3, SLAIN1, SLC25A24, SLC25A39, SLC36A1, SLC38A2, SLC38A7, SLC43A2, SLC44A1, SLC44A2, SLC4A10, SLC4A3, SLC66A2, SLC6A7, SLC8A2, SLC9A5, SLCO3A1, SLITRK5, SMAD4, SMARCAD1, SMARCD3, SMG9, SMPD3, SMPD4, SNAPC4, SNED1, SNPH, SNTA1, SNTG1, SOS1, SOX5, SP3, SP4, SPATA20, SPEG, SPIRE2, SPOCK3, SPOP, SPTB, SPTBN2, SPTBN4, SPTLC1, SRCIN1, SREK1, SREK1IP1, SRGAP1, SRM, SRPRB, SRRM2, SRRM3, SRSF3, SRSF6, SS18, SSBP3, SSBP4, SSH1, ST3GAL2, ST8SIA3, STAG1, STARD13, STAT5B, STK11, STK32C, STRN4, SUFU, SUGT1, SUSD4, SYT14, SYT7, TAFA5, TAOK2, TAOK3, TAPBP, TBC1D13, TBC1D17, TBC1D20, TBC1D2B, TBCD, TCF20, TCF4, TDRP, TESK1, TFDP1, TFDP2, THAP4, THOP1, TIAM2, TIMM44, TLCD3B, TLE4, TLE5, TMCC2, TMEM131, TMEM132A, TMEM145, TMEM170B, TMEM259, TMEM39B, TMEM59L, TMEM63B, TNK2, TNNT2, TNPO2, TNRC18, TOB1, TOB2, TOP6BL, TPD52L2, TPP2, TPPP, TPRA1, TRABD, TRAF7, TRAP1, TRIM11, TRIM14, TRIM28, TRIM3, TRMU, TRO, TSC22D3, TSPYL2, TTBK1, TTC28, TTC3, TUBGCP6, TVP23A, TYK2, TYRO3, UBAP1L, UBE2J2, UBE2L3, UBE3C, UBTF, ULK3, UNC5A, UNKL, UPF2, UPP1, USF2, USP7, UTP23, VPS13C, VPS54, VSTM2A, WASF2, WDR13, WDR18, WDR20, WDR5, WDR6, WNK1, WNK2, WSCD2, WWP2, YIPF2, YIPF6, YJEFN3, YKT6, YPEL3, YPEL5, ZBTB18, ZBTB20, ZBTB38, ZBTB4, ZBTB41, ZBTB7A, ZC3H3, ZCCHC14, ZCCHC8, ZDHHC18, ZDHHC8, ZEB1, ZER1, ZMYND8, ZNF133, ZNF141, ZNF146, ZNF24, ZNF26, ZNF337, ZNF407, ZNF444, ZNF507, ZNF512B, ZNF549, ZNF592, ZNF608, ZNF652, ZNF675, ZNF706, ZNF780B, ZNF783, ZNF804A, ZNF862, ZNF91, ZNG1B, ZNG1E, ZRSR2, ZSWIM8
Column: TRC2-9-e12373-s001.xlsx-Table_S10_Excit_upregulated-Gene
Caption: we did sensitivity analysis for the logFC threshold (Supplementary Text and Tables S5–S7). Tables **S8–S15**  SUPPORTING INFORMATION  Click here for additional data file

Paper: PMC9983144 (part 2 of 3)
